Gene lists read by software from the paper's tables and supplementary files (Rummagene). Names were converted to human gene symbols, whatever the organism studied; row order is not kept.

Genes (1603): MUC1 PTPRO ADAR PRR15L MYO9A ACP2 SPATS2L PIP4P2 PIAS2 PELO KLHL35 AKAP7 BID ZNF32 SPOPL AZI2 TJP3 SLC3A2 TNFRSF21 ROR1 FGF9 HABP4 PLEKHA7 CD83 KRT20 JMJD6 TBC1D14 HAGHL RASD1 POMT2 MTBP TCF3 SMURF1 BTC LAMP3 IFI27 CLK3 CCM2 TIPARP LACTB CCNL1 PLD1 BICRAL LBR MMP7 FBXO32 ALKBH8 TDRD7 PRELID3A PLEK2 INTS2 BTN2A1 WHAMM CHST3 SNX30 TNFRSF10A PDXP CPEB3 MUC5AC PRMT6 UBR7 DPH5 RFC4 TUSC1 ARHGEF19 BCL11B HEMK2 BATF2 ZNF326 AGGF1 CNN3 LTA CCDC51 TTC39B CSAG3 FGFR3 TRIM31 TIA1 UBQLN1 TAP2 FGF19 IFNAR2 TMOD3 RNF141 UBL3 ZFP36 DNAJC22 PLA2G4B TOR3A TCEAL1 VAV2 RAD51C ADPRS REC8 GPT IL15 MMP25 PATE2 PCGF6 CDKN1A KLHL12 SH3PXD2A CD47 EXO1 TERF1 SSH3 UBC ARG2 APOL1 WARS1 KCNK1 GPER1 H1-0 STAP2 NAGPA CHRM3 SGSM2 ARID4B SPRR2D TMEM158 SQOR HFE RASGRP3 NFKBIE VWA1 ELK4 RIPK2 MAP3K8 GLRX KLF10 SEMA4B TMEM218 SLC3A1 NT5C3A RFK IL27RA DHFR2 SAMD9 ADD3 DDX11 CEBPB SYS1 SEMA3A KNTC1 JAZF1 BCOR RASSF6 CAPN12 CDCA7L ETV3 TXNDC12 EXD2 PRIM1 ZFP36L1 CD2AP RFXAP TNFRSF1A CTRL UHRF1 EEIG2 CX3CL1 TNFAIP3 LFNG PLCXD1 MAP1LC3B RCN2 NUCB2 SMAD5 HES4 CDCP1 CLDND2 FOSL1 IER5 BTN3A2 GRB10 MED13 PTPRB ZNF680 FANCE NUAK2 CDAN1 FLYWCH2 CD68 B3GNT6 ISCA2 CLRN3 PITX2 MCTP2 TNFSF15 NMI NINJ1 ALAD COL16A1 KLF4 CCL22 CAMK2N1 CFAP97 PDGFB RNF149 SERPINB9 RTN4IP1 MRPL34 IRF9 TMEM170A USP33 IL4I1 SUOX MCTP1 CHN2 PLCG1 PHLDB1 RUNX2 ZC3HAV1 DRAM1 CARD9 GCH1 ESRRA KLHL23 NHS GNA15 PSMB9 DCUN1D3 TGM2 DET1 LRRC14 UBE2Z ASB1 PGM3 METTL21A NECTIN3 FHDC1 NIBAN1 STAT1 ZBTB46 ZMYM3 IFIT2 USF1 BAK1 CASP1 P3H4 LMO2 CITED2 F8A1 SRPK2 DIS3L KCTD3 STAT5A FGFR4 LRRC26 DAG1 DRD4 SERPINB7 SNTB1 TMEM18 ARHGAP33 TNFSF10 AHCYL2 LRRK1 ZBTB43 ARIH1 EFNB2 CDC7 DESI1 CXCL16 DCK AP1M1 GRTP1 SYT13 AHI1 ZNF224 ZRSR2 FOXO1 PLPP6 SELENOS PLEKHA5 RAI1 ZNF165 ATF5 EVPL HNRNPDL ANKRD37 CFB FKBP14 RAET1G ABCB10 VAMP5 MTMR10 ASCL2 DOP1B EEF2KMT ZC2HC1C CTDSPL PDXK RGS17 LNPEP RBM12B DTX3L RNF114 SLC2A12 TFB1M HS3ST1 GABPB2 DTNBP1 RAB26 ARRDC2 OTUD4 SP110 TIPE1 BMP2 RNF19A ZNF318 VEZT AVPI1 ZBTB24 TDP1 LIPT1 PPL PAG1 KLHL42 IL1RN MANEA ALG14 MIA PROX1 RIPK1 DCLRE1C LGALS8 FHOD1 MLYCD CRTAP DPH3 SLC40A1 HOXC8 TAP1 CROT CEACAM1 PSEN1 RAB22A LRIG1 FIGNL1 BTG1 PLSCR1 SMARCAL1 TMEM187 TMEM165 ALDH3A2 ACSL5 KLF11 SLC25A24 EEPD1 RAP1GAP HYAL1 JADE1 NIN IFIT3 ATF3 HDAC7 MIGA2 POLR3B SMARCA2 GSE1 SLC28A3 ADAM8 PRRC2B CEBPA LAMC2 CTNNBIP1 RAD17 DAPP1 PIK3C2B PRKAA1 SCEL LGALS9B SERPINE1 CCNG2 ID2 KLF13 GRB14 LRG1 CBX2 FGD3 MMP15 XKRX CABLES1 USP47 PCTP SP5 ANKMY2 FGD6 CHST4 RAB8B HOXA3 ARFGEF1 DHX58 MLKL DHRS13 SPIN4 CCDC138 AKR7L CASP2 NFKB1 PLAAT4 COL4A1 DEFB1 DNA2 ZSWIM4 PPM1H GABARAPL1 LPIN1 CUEDC1 SEPTIN4 IRX2 SLC25A25 TRIM24 KDM5B HBP1 RBBP4 OAS3 KDM6A VHL ARL5B MRI1 GLIPR1 D2HGDH TCEAL8 MXD1 GCA CDT1 ETV6 DDIT3 MMAA GNAI1 EGFR SKP2 TNFSF13B LCN2 PHF19 SOCS4 TRIM65 TMBIM1 TMEM80 DNM3 AJUBA BHLHE40 POLD4 ADAMTS6 ANO9 HMGB3 PLK2 PMS1 OSBPL7 TMEM144 NMUR2 ETV7 MAPKAP1 SLC38A11 HOXA10 PSG3 HLA-DOB KRCC1 SLC7A11 EPSTI1 ALCAM BCL10 DGKQ CA13 RGS12 S100A3 HBB FUT2 SBNO2 IL23A WAC RECQL4 RWDD2A PALLD NMT2 OSGEPL1 ABCC4 IKBKE TSLIG3B CREB1 NFIA H2AC20 LRRC56 UBA7 CD274 ACOT11 LRRC20 ZBTB17 IFITM2 NCOA1 BTN3A3 TGFBR3 ZNF697 LIPA ARAP2 ITGA2 TRANK1 VNN1 USP13 SPRY1 HNRNPA0 NFKB2 SNAPC2 NCF2 PHC3 TYMP TNFRSF6B ZNF30 ABCA7 TAPBPL OAS2 HNRNPA3 MAFF CCN2 APPL2 CSF2 PTPDC1 APOBEC3B OGFR PATL1 SLC38A2 PPM1K ZNF692 TMT1B PARP8 SERPINA3 MAP4K4 NUB1 FOXD2 MGAT3 NR2C2 COPG2 SMYD4 HOXB7 SLC9A8 PAWR CLCN2 TIGD2 AKTIP TTC8 SLC41A2 PTK6 SGPP2 PPP2R2A RHBDF2 LMTK3 ATP9A B4GALT5 ATG4C AP1S2 NAMPT DDX60 CNNM3 IRF7 UCN ARHGAP17 RPA1 GSDMB STAT2 DCLRE1A HIVEP1 LIN7B CD59 NFIB PAQR5 GALNT12 RCAN1 TRIM22 ZNF33B FBXO7 IRF1 UPF3A RDX TRIB3 MTARC1 TRIM16 IAH1 PIGA EID3 GJC2 ANKRD10 TCN1 CYP4B1 IFIH1 ERN1 ALG11 GADD45A EXPH5 GCLM PAQR4 TACC2 GATA2 PASK ANKRD22 H2AC19 IFFO1 SUMF1 NR2F2 SLX1B HES6 TNFRSF10B BLM CALML4 TNIP1 PSG9 NT5DC2 GIN1 ADORA2B KLHL22 CCDC125 OAS1 RAB5A SEC63 NFKBIB UBE2L6 INPP1 GPRC5C TIPE3 VIPR1 EPAS1 LZTS2 ICAM3 BRCA1 VAPA MUC17 BCL2L13 LGMN CXCL9 IFI44 ZNF394 ZMIZ2 GMCL1 ZNF320 CXCL1 NOCT SP140L DNAJA1 SEPHS1 CSTF1 HSCB NKD2 TBC1D9 PML CAPN5 NFKBIA IFITM3 RFFL USP46 ATOSA GBP3 NR3C2 PLEKHH3 PARP10 GALNT11 FAM156A ZCCHC14 ATAD2 FAM81A RPS6KC1 ZNF615 PRSS23 FOXRED2 ACYP1 ZDHHC7 RBM7 ZBTB33 ALDH1B1 GULP1 BCAS1 TRIM26 SLC7A2 ALDH1A3 RAD1 MOB3B TMEM107 FZD7 ZNF816 NEURL3 LIMCH1 H2AC18 SP100 DFFB DUSP5 HNF1B HNF1A CIRSR PARD6A EEF2K PSMB8 ITGAM POLD1 MEF2D PLAAT2 KLHDC9 CMTM4 SLC45A3 EXT1 TOP1 PTPRE RNF19B RBMS2 FSIP1 IL17C STAT6 ABHD2 TRIM21 FNDC3B STX2 STX5 SOCS1 RABGAP1L CXCL6 HSPA13 NEIL3 IL15RA DUSP16 AFMID CCDC112 ANKRA2 IFIT5 APOL2 FNDC3A SMARCA5 CDC42EP2 RCOR3 GCOM1 SEC24D IER2 NEDD9 RAET1L GNE ZDHHC23 SNIP1 SENP5 INPP5A CXCL8 CASP7 LTB SDCBP FYTTD1 NEDD4L CTTNBP2NL TNFAIP8 MT2A ANKS4B ENAH ENTPD7 HELZ2 AMZ2 NAV2 TSPYL2 CXXC5 APBA3 ASIC1 SRXN1 BCL3 ACOX1 ZBED4 FAR1 KLHL24 SRGAP1 SLC35G2 THAP11 B3GNT5 ADCY3 RIGI ISG15 FAM111B PXYLP1 TRIM56 USP18 SERPINA1 E2F2 IFNL3 SERPINE2 CABLES2 ITGB1BP1 HLA-E IER3 FAIM SLC44A2 TICAM1 GTF2IRD1 RELB TUT4 LEMD2 CARD10 TRIB2 DTL BRI3BP PRR15 RDH5 ISL1 PRAG1 PPP1R16A SPIRE1 SLCO3A1 NR2F6 SHROOM3 UBAC1 NRBF2 FHIP2A TNNI2 RHOB SNRK POLE2 HOXC6 CDS1 PLEKHA4 THNSL1 BDH1 NDRG1 ODC1 GNB1L METRNL SPRR1B HPGD TMEM42 OPA1 GSDMD TRAF5 BAIAP2L2 ARRDC3 UBE4B LRP5 TSC22D1 ST3GAL1 DSCC1 TEX2 ZFYVE27 LIPG MTX3 NR1H3 SACS MCM10 ASS1 SCYL2 MTMR11 HOXB8 PSAT1 SEMA3C BAZ1A TBC1D9B CHKA F2R RND1 LRRC45 LYRM7 SOX9 FARP1 ICAM1 EVI5L PGP AGAP1 GCLC DKK1 CCNYL1 CAPRIN2 ELOVL7 ANAPC13 NSL1 ATP23 ORC5 ELOVL6 APOL3 DNAJC3 BRD3OS IRF2 ZHX3 USP42 CLIC3 CDC14B RHEBL1 WWP1 BAIAP2L1 PARP3 PTGR3 PANK1 PLXNA2 SPRR1A FSCN1 XYLT2 LIAS HBG2 WDR62 CHCHD7 GBP2 KLHL8 ZNF302 NECTIN2 MEIS2 MAP3K5 GPC4 GK COQ8B EPHB4 IFNGR1 TENT5A POC1A EMC4 TRA2A CD74 NFKBIZ TRAFD1 PHLDA1 SMOX OXCT2 TRIM29 SPDYE1 CMPK2 METTL2A CFAP74 TSHZ1 SMAD6 RPP25 FAM168B SFT2D3 TNS3 SERP2 SHLD2 NYNRIN KLF9 PRRG4 LOXL4 PAPSS2 CCRL2 SLC9A6 MCM3 MYO1B STEAP1 RARRES1 NISCH TFE3 SERTAD3 CDKN2B RNF135 SAC3D1 TMEM154 IFIT1 ABCA1 PMAIP1 AGAP3 MAOA ARMCX3 RAB24 CBX7 CXCL2 EIF2AK3 TMEM92 EHD4 HSH2D TSEN54 HLA-F ZMAT3 SLC29A2 OAF NUDT7 MX1 CLIC4 TNFAIP2 IGSF9 P2RY2 ALG10B SLC7A7 PAAF1 GBP5 CLDN1 LIG1 DCAF6 DUSP19 WDR72 UBL4A COL12A1 GBP4 CREB3L2 PARP9 MAP6D1 PTP4A3 KBTBD7 DHRS9 LUC7L CAMK2G TUBGCP5 IFI6 MMP13 BIRC3 ARFGAP3 TUBB2A ZNF395 TRIM15 ABCA2 MSMO1 TLR3 TAPBP ERAP2 PODXL ADCY6 OVOL2 CD14 UNG SMC3 PIK3R1 CERK IFNL2 ZYG11B GDF15 PLAUR CSTF2T SSR2 PNPLA8 FOSB TMEM106B MASTL SESN1 PKNOX1 SREBF1 RERE C1QTNF6 ZNFX1 ZNF84 JAK1 SLC10A7 BMI1 TACC1 ONECUT2 CLEC3A HERC5 BTNL9 BIRC2 CRACR2B CFLAR PKD2 ETS1 PNPT1 LYN TMEM151A CAD TMEM17 MNS1 IFNGR2 FOXN3 CCNE2 PRKCD IPO7 CASP8 NCOA7 FN3KRP GPBP1 STARD5 PIM3 TNF OR4K15 DUSP1 ZC3H12A PARP14 ABCG1 TRIB1 TLK2 TMEM91 UBFD1 ZBTB4 HERPUD1 PAFAH1B1 IFI44L NMRAL1 RTP4 PRKD2 LSS SDCBP2 PPM1M PDGFC SLC71A1 RAD54B ABHD17C HOXC4 GOLGB1 RNF213 YIPF4 CHD2 ADGRG1 CSRNP2 BEND7 DPYSL2 MBLAC2 WDR45 ATPSCKMT CASP3 DIRAS3 RCCD1 ZNF25 MYB ARB2A RAB40B LAMA5 PIDD1 RAB9A CYP3A5 ITPRIP ACSL3 PI3 PSMA6 IL10RB MANEAL SLC4A11 DAB2 MYCBP2 IL18BP ITPKA MYOM3 SAR1A KBTBD11 SLC25A28 SOWAHA TMEM132A FAM156B PHLPP2 SPDEF ADSS1 XPC TLCD1 ANKMY1 CALM1 HBEGF SLITRK6 ANKRD9 S100PBP HLA-A PRPSAP1 SNCAIP HCAR1 MRE11 CEP192 KCTD12 PC PCYOX1 SH3KBP1 NUDT6 C1S ILDR1 SPHK2 GAREM1 EEF1AKMT3 MAD2L1BP ZXDC ATXN1 SLC2A6 ATP2A2 JUN LAMA3 KCTD15 EMP3 RAP1B GET1 BTG3 LMCD1 OTULINL MSH6 DAGLA GNL3 PLXNB2 NR4A2 ZNF532 TMEM170B NLRX1 NSUN5 MCM6 LRP8 TSEN2 GPBAR1 HACD3 MAGOHB CAST RHOU PTGS2 TINAGL1 JAG2 SDHAF3 TNS1 SYVN1 XK ETNK1 ALAS1 IRF6 ALG2 MPPE1 RNF128 MGAT2 PANX1 ERBB2 SLC38A9 STIM2 TOMM20 WDR5 FANCC ZNF503 SELENOK SPNS2 ZSWIM6 TRAM2 PIK3CB NNMT BIVM JAK2 RAB4A ATP2B4 PXMP4 B2M CTPS2 DEGS1 FCRLB GABPB1 IQCC MLPH TRIM38 TMEM140 SLC29A1 CD55 PLAU RASSF7 LAMB3 HOXA13 ASTE1 KANK2 PRDM8 BDNF SPACA6 FAABTP TNIK ATXN1L UBN2 ADAM17 ADM XDH KPNA4 GGA2 EVL CLCF1 LMNB2 PLA2G12A CXCL10 AIM2 CEBPD TNRC6B CCDC121 TGFBR2 SASH1 SPRR3 ABHD16A CPOX ENC1 CXCR4 GATD1 ULBP2 MAT2B CMTR1 VASN ULBP3 TYSND1 FICD POLRMT EXOC1 MCM2 ARL3 GINS2 F12 SSX2IP HOXB5 MOB3C TXNRD1 TRIM3 NASP FANCL LDLR SLC25A22 RSAD1 ZMYND11 TICAM2 ZBTB14 GTF2B SLC27A2 HPDL DICER1 DEPDC7 PLAC8 AGPAT5 TRIM5 PDP1 SLFN5 RAB17 TNK2 MAX CCL20 CCL5 SLC16A5 PSPH XRN1 SP140 NCAPD3 CEP41 APOBEC3F NAB1 FBXO4 ZFAND2A CSAG2 GAD1 POGLUT3 THBS1 KBTBD6 RAB11FIP2 KIAA1217 NFE2L3 TBC1D17 SPIRE2 SLC25A15 MUC13 RRP9 CPNE8 PLEKHG4 CIRBP ITPRIPL2 CDX2 NXF1 IRAK2 CTSZ PLPP3 FHL3 ZFP90 ZNF296 RSAD2 NUDT16 MCL1 DNAL4 COQ10B ADCK2 TRIM25 SOSTDC1 TMEM139 DDX60L USP30 MTA1 CYP2J2 RAD9A COG3 DENND5A CDCA7 MX2 ASB7 SLC35B4 HLA-B JUNB EDN1 FAN1 FOXJ2 FAM149A ACVR1 XAF1 YPEL5 MRAP2 DMTF1 GRAMD4 COBLL1 SLC8B1 DNAJB9 HM13 SCRN1 PTCD2 ZNF792 DEDD2 N4BP2L2 SAMD9L SAT1 IL7R CHIC2 CCDC106 TOR1B PSME1 INPPL1 OCRL C4BPB ARL6IP5 ASB13 STEAP3 SLC25A42 WTAP OPN3 PIK3R3 PPP2CB ARHGAP18 ELF5 LPAR6 COL17A1 PHKA2 CBR3 WFDC2 CEMIP NEDD1 AP3M2 RXRA TLCD5 MYEOV RP2 FZD4 CDK19 LINS1 CCNE1 SDC4 NR2F1 LGALS9 BMPR1A ZBP1 KDM2B PMS2 IFNL1 TGIF1 PDLIM7 ARL14 ELF3 KRT16 FAM43A SPAG9 EREG IFITM1 KITLG WDR25 EIF2AK2 JAG1 PIK3AP1 ID1 ZFYVE26 OASL SLCO1B3 IGFBP6 IVNS1ABP BLTP3A MLLT11 LRFN4 STRADB CHEK2 PTGES PKDCC KLF6 RBM4B SPRY2 TCFL5 OTUD1 KRT17 SLC25A37 MYH10 CXCL11 SPIN1 PRDM1 TBC1D2B SLC6A12 IFI16 OPTN SH2B3 GNAQ PMEPA1 PDE5A CSRNP1 SLC33A1 DGCR2 CENATAC KCNK5 PBX3 LYSMD2 POLE DPH6 NECAP2 ANKRD29 FAS ZNF121 SMAD3 PPP1R13B RTN4R PELI1 MYH14 MYD88 KLK10 PDE3B GTPBP3 SYTL2 TEAD3 UBALD2 KLF12 PTPN20 HERC6 WNT11 PHF11 GLCCI1 APOL6 NEK6 GBP1 PLEKHA2 UBR2 HLA-G TCEAL3 EFNA1 ZC3H12C BACH1 PPP1R15A SLC15A3 IFNB1 FKBP1A MANBA ZNF684 DOK4 PRELID2 MAST3 EP400 SQSTM1 TSC22D3 MAP3K6 TNFAIP1 FGFRL1 GPAM KYNU TMEM168 IFI35 NCOR2 LAP3 SPSB1 ACOT4 PROM1 ANTXR2 CASP4 PPFIBP2 TOPBP1 EHD1 DNAJB4 GRK2 ARHGEF3 KLHL5 ITGAV SH3BP4 ICMT TLE4 HIP1R PLEKHA6 OSBPL3 PPARG BTN3A1 RAB11FIP4 NOX1 SNX21 VANGL2 NKX3-1 RAB40C SCO2 DCP1A ZNRF3 BST2 RBL1 LNPK ICAM2 UBD REPIN1 CYTH1 ZNF679 MAP2K3 BET1 SUN2 NOTCH1 NTAQ1 ALDH3B1 IL32 FAM135A TARBP1 ANKFY1 ZNF841 SFXN5 PARP12 SERTAD1 AFAP1L2 SDC1 SERPINB8 HDAC9 DENND5B ARHGEF17 TP53I13 TMTC4 SOD2 RHOBTB3 KBTBD3 ELAVL1 CCDC34 EPN3 ABHD15 RBM12 NPC1 RXYLT1 GTPBP2 ZNF275 RBCK1 ISG20 MSRB1 SPAG1 SEC22C UVRAG N4BP1 CACNB3
Column: jjaa022_suppl_supplementary_file_2.xlsx-Validation_poly_IC_6h-Unnamed_0; jjaa022_suppl_supplementary_file_2.xlsx-Validation_poly_IC_6h-Unnamed_6
Caption: I IFN signature genes that encode antiviral and inflammatory mediators32,35 [Supplementary Figure 1B and **Supplementary File 3**]  Click here for additional data file

Paper: PMC7392169 (part 4 of 4)
